Gene lists read by software from the paper's tables and supplementary files (Rummagene). Names were converted to human gene symbols, whatever the organism studied; row order is not kept.

Genes (13): LIPH, RDH11, DHDDS, FH, GLA, COL5A1, TGFBI, HNF1B, UROS, MYBPC3, ACVRL1, MYH7, KCNH2
Column: 10038_2026_1482_MOESM1_ESM.xlsx-revised_v2-Unnamed_4

Genes (9): MVD, ALPK3, DSG2, CYP4F22, JPH2, CALM1, PRKG1, MYH7, NLRP12
Column: 10038_2026_1482_MOESM2_ESM.xlsx-Supplemental_T3-Unnamed_4

Paper: PMC13503274
